Paper: PMC12664732
Source: Rummagene, which extracts columns of genes from supplementary tables. Genes are given as human symbols even where the study used another organism, and not in the table's order.

Column: jcav16p4270.nxml-Table_1-Biological_category
Genes (12): DHFR, FTH1, GCH1, GPX4, GSR, LOX, SLC38A1, SLC3A2, SLC40A1, SLC7A11, STEAP3, TXNRD1

Column: jcav16p4270.nxml-Table_2-Biologicalpathways
Genes (12): AURKA, BCAP31, CDH1, CDO1, CISD1, DCLK3, GLS2, MGST1, PLIN2, SCD, STAT3, ZFP36
